Source: Rummagene, which extracts columns of genes from supplementary tables. Genes are given as human symbols even where the study used another organism, and not in the table's order.

Genes (6): A4GALT HTT MIB1 AMH SI GC
Column: 42003_2024_7148_MOESM2_ESM.pdf-5-Unnamed_2; 42003_2024_7148_MOESM2_ESM.pdf-6-MIS

Paper: PMC11535403
